Paper: PMC9886283 (part 141 of 238)
Gene lists read by software from the paper's tables and supplementary files (Rummagene). Names were converted to human gene symbols, whatever the organism studied; row order is not kept.

Column: Table1.XLSX-target_module_dn_symbol-Unnamed_97
Caption: Click here for additional data file
Genes (2448): A2M AAK1 AARS1 ABCA7 ABCC5 ABCC8 ABCD2 ABCE1 ABHD18 ABHD2 ABHD8 ABI1 ABL1 ABTB2 ACACA ACAT1 ACIN1 ACLY ACO2 ACSF2 ACSL1 ACSM3 ACSM5 ACTN3 ACTR5 ACVRL1 ACYP1 ADAM11 ADAM12 ADAM17 ADAM28 ADAM30 ADAM9 ADAMTS6 ADAMTS8 ADAMTSL4 ADAP2 ADCK2 ADCY3 ADD1 ADGRG2 ADH1A ADH1B ADH5 ADI1 ADIPOR1 ADM ADNP ADRM1 ADTRP AEBP1 AFF4 AFG3L2 AGA AGFG1 AGO3 AGO4 AGPAT4 AGPAT5 AHI1 AHNAK2 AHSA1 AIMP2 AJAP1 AK2 AKAP10 AKAP3 AKAP5 AKAP7 AKR7A2 AKR7A3 ALAS1 ALCAM ALDH18A1 ALDH1A3 ALDH1L1 ALDH3B1 ALDH7A1 ALDH9A1 ALDOB ALG6 ALG8 ALKBH1 ALOX5AP AMD1 AMDHD2 AMPD3 ANAPC10 ANAPC15 ANAPC5 ANGEL2 ANK1 ANKFY1 ANKRD11 ANKRD12 ANKRD46 ANO1 ANO10 ANP32A ANP32B ANP32E ANXA5 ANXA6 ANXA7 AOC2 AP3B1 AP3B2 AP4E1 AP4M1 AP5M1 AP5Z1 APBB1 APH1B APOL6 APOM APRT APTX AR ARB2A AREL1 ARFGAP2 ARFIP2 ARG1 ARG2 ARHGAP1 ARHGAP12 ARHGAP22 ARHGAP25 ARHGAP5 ARHGEF1 ARHGEF10L ARHGEF15 ARHGEF4 ARHGEF6 ARID4A ARID4B ARIH2 ARL15 ARL2 ARL3 ARL4A ARL6IP1 ARL6IP4 ARMC8 ARMCX2 ARNT2 ARPC3 ARPC4 ARPC5 ARPP19 ARRB2 ARSA ASCC3 ASF1A ASF1B ASL ASRGL1 ASTE1 ATAD3A ATF1 ATF5 ATF6 ATF7IP2 ATG12 ATG7 ATMIN ATP11B ATP13A1 ATP13A2 ATP1B1 ATP2A3 ATP5F1D ATP5MG ATP5PB ATP6V0E1 ATP6V1D ATP6V1F ATP6V1G1 ATPAF2 ATRNL1 AURKA AXL B2M B3GAT3 B4GALT4 B4GAT1 BABAM2 BAG1 BANF1 BAX BAZ1A BAZ1B BAZ2A BAZ2B BBIP1 BBOX1 BCAR3 BCKDHB BCL2L14 BCL2L2 BCL7B BCL9 BCLAF1 BEND5 BET1 BFAR BFSP1 BIRC2 BIRC5 BLCAP BLM BLVRA BMAL2 BMERB1 BMP2 BMS1 BMX BNC2 BNIP3 BNIP3L BOP1 BPTF BRAP BRD1 BRD9 BRINP1 BRMS1 BRSK2 BSPRY BTAF1 BTBD1 BTF3 BTG2 BUB1B BUD23 BUD31 BZW2 C10orf95 C11orf58 C12orf43 C17orf75 C19orf53 C1D C1GALT1C1 C1QA C1QB C1RL C1orf116 C2CD5 C5orf15 C7 CA10 CA4 CA5B CABP1 CACNA1C CACNA1H CACNA1I CACNA2D2 CACTIN CALD1 CALM3 CALU CALY CAMK1G CAMK4 CAMKV CAMSAP2 CAMTA2 CANT1 CAP1 CAP2 CAPN11 CAPN2 CAPNS1 CAPZA1 CARD10 CARHSP1 CASC3 CASD1 CASK CASP3 CASS4 CAVIN2 CBFA2T2 CBLC CBS CBX3 CBX5 CBX6 CBX7 CBX8 CCDC102B CCDC170 CCDC177 CCDC57 CCDC59 CCDC9 CCL11 CCL19 CCL5 CCN5 CCNA2 CCNB1IP1 CCNB2 CCNC CCND1 CCND3 CCNF CCR1 CCT2 CCT7 CCT8 CD151 CD160 CD200 CD248 CD28 CD320 CD3E CD4 CD5 CD68 CD7 CD86 CD9 CDC123 CDC14A CDC20 CDC25A CDC25B CDC42 CDC42EP4 CDC42SE1 CDC50A CDC7 CDCA3 CDCA8 CDIP1 CDK1 CDK13 CDK19 CDK20 CDK4 CDK7 CDKL1 CDKN2AIP CDKN3 CDS1 CDS2 CDT1 CEBPB CEBPD CENPM CENPU CEP104 CEP15 CEP162 CEP164 CEP250 CEP295 CEP55 CEP57 CEP70 CEP97 CERS4 CFAP69 CFD CHAC1 CHAF1B CHD1 CHD5 CHEK2 CHERP CHL1 CHMP1B CHMP2A CHMP4A CHMP6 CHMP7 CHN2 CHP1 CHPF2 CHPT1 CHST2 CIAPIN1 CIB2 CIRSR CITED1 CITED2 CKAP4 CKAP5 CLASRP CLCC1 CLGN CLIC5 CLINT1 CLK3 CLMN CLN6 CLNS1A CLPB CLSTN1 CLSTN3 CLTA CLTB CLTC CLU CMA1 CMC2 CMKLR1 CMPK1 CNDP2 CNGA1 CNIH1 CNKSR2 CNNM1 CNNM4 CNOT2 CNOT6 CNOT7 CNP CNPY2 CNPY3 CNR2 COA3 COASY COG2 COG4 COL14A1 COL17A1 COL4A5 COL8A2 COMMD4 COMMD9 COPB1 COPB2 COPE COPS3 COPS7B COPZ1 COQ2 COQ6 COQ7 COQ9 CORO1A CORO1B CORO1C COTL1 COX15 COX17 COX6B1 COX7C COX8A CPD CPE CPQ CPSF7 CPT2 CPTP CRB1 CREB1 CREB3L2 CRELD1 CRH CRKL CROT CRYM CRYZ CSAD CSE1L CSF3 CSK CSNK1A1 CSRNP2 CSRP1 CSRP2 CSTB CSTF1 CTBP2 CTH CTNNB1 CTNNBIP1 CTNND1 CTPS1 CTSA CTSC CTSH CTSO CUBN CUEDC1 CUL5 CUL7 CWH43 CX3CR1 CXADR CXCL1 CXCL8 CXCL9 CXCR4 CYB561D2 CYB5A CYBRD1 CYCS CYP11A1 CYP20A1 CYP27B1 CYP2D6 CYP2J2 CYP51A1 CYREN CYTH4 CYTIP CZIB DAAM1 DAD1 DAG1 DAPK2 DAZAP2 DBF4 DBN1 DBR1 DBT DCAF1 DCAF15 DCAF4 DCK DCLK2 DCN DCPH1 DCPS DCTD DCTN3 DCTN6 DCTPP1 DCUN1D2 DCX DDO DDOST DDT DDX1 DDX11 DDX27 DDX39A DECR1 DENND1B DENND4B DEPDC5 DERA DFFA DGCR2 DGKA DGUOK DHFR DHX15 DHX29 DIMT1 DIO3 DIPK1A DIPK2B DLD DLEC1 DLGAP5 DLK1 DMAC2 DMAC2L DNAH17 DNAI2 DNAJA3 DNAJB12 DNAJB2 DNAJB6 DNAJC17 DNAJC28 DNAJC3 DNAJC4 DNAJC6 DNAJC8 DNAJC9 DNALI1 DNM1L DNM3 DNMT1 DNMT3A DNTTIP2 DOCK3 DOLK DOLPP1 DOP1A DPH2 DPM2 DPM3 DPP6 DRG1 DSG2 DSN1 DSTN DTL DTX2 DTX3 DTYMK DUOX1 DUSP10 DUSP4 DUSP7 DYNC1H1 DYNC1LI1 DYNC2H1 DYNLL1 DYNLT3 E2F1 EBLN2 EBNA1BP2 EBP ECHDC1 ECI2 ECT2 EDF1 EDRF1 EED EEF1A2 EEF1D EFCAB14 EFCC1 EFEMP1 EFS EGLN1 EGLN3 EHD1 EHF EHHADH EIF1 EIF1AX EIF1B EIF2AK3 EIF3L EIF4A1 EIF4B EIF4EBP1 EIF4H EIF5 ELAVL1 ELAVL3 ELF1 ELF4 ELOC ELP1 EMC2 EMC3 EMC9 EML1 EML2 EMP2 ENAH ENDOG ENDOU ENO1 ENOPH1 ENOSF1 ENPP4 ENTPD7 ENTREP1 ENTREP2 EP300 EPB41L1 EPB41L5 EPHA4 EPHB1 EPM2A EPS15L1 ERAL1 ERBB2 ERH ERICH1 ERMP1 ERN1 ERP44 ESRRG ETFB ETNK1 ETNK2 ETS1 ETS2 EVC EXO1 EXOG EXOSC2 EXOSC8 EXOSC9 EXPH5 EXTL2 EYA2 EZH1 EZH2 F12 F2R F3 FABP4 FABP5 FABP7 FADS1 FAIM2 FAM110D FAM111A FAM149B1 FAM168B FAM53C FANCG FANCI FASTKD2 FASTKD3 FAT1 FAU FBL FBLN2 FBXO21 FBXO38 FBXO42 FBXO5 FBXO7 FBXW11 FCGBP FCGR2C FDXR FFAR3 FGD2 FGF12 FGF5 FGFR1 FGGY FGR FHL1 FHL3 FHOD3 FIBP FICD FIG4 FILIP1L FIS1 FKBP3 FKRP FKTN FLCN FLNA FLOT2 FLT4 FMNL1 FMO4 FMO5 FMOD FOLR1 FOLR2 FOLR3 FOXC2 FOXG1 FOXI1 FOXJ2 FOXK2 FOXM1 FOXN1 FOXN3 FOXO1 FOXO3 FOXO4 FRMD4A FSCN1 FST FSTL1 FTL FUT1 FUT8 FUT9 FUZ FXN FZD1 FZD7 G3BP2 GAB1 GABPB1 GABRA5 GABRE GAD2 GAL3ST1 GALE GALNT1 GALNT10 GAN GAPVD1 GBP2 GCKR GCN1 GDF15 GDI2 GEMIN6 GFOD1 GFPT1 GFUS GGH GGNBP2 GGPS1 GIMAP5 GINS1 GINS2 GINS4 GIPC1 GIPC2 GJA1 GJA5 GJC2 GLB1 GLI1 GLOD4 GLRX GLRX5 GLS2 GLTP GMDS GMPPA GNAI2 GNAS GNB2 GNB5 GNE GNG12 GNL3 GNPDA1 GOLGA1 GOLGA2 GOLGA3 GOLGA7 GOLIM4 GP5 GPATCH2L GPC5 GPD1L GPLD1 GPNMB GPR107 GPR132 GPR161 GPR63 GPR87 GPSM3 GPX1 GPX4 GPX7 GRAMD4 GRB10 GRB14 GRIK4 GRIN1 GRTP1 GSAP GSN GSPT1 GSS GSTO1 GTF2E2 GTF2H5 GTF3C5 GTPBP1 GTPBP8 GTSE1 GULP1 GZMH H2AC18 H2AC6 H2AZ1 H2BC12 H2BC5 H6PD HABP4 HACD1 HACD2 HACD3 HADH HADHA HAGH HAND2 HAPLN2 HAS2 HAT1 HAUS4 HAUS5 HAX1 HCFC1 HDAC11 HDAC2 HDDC2 HDGF HEATR1 HEATR3 HES2 HGH1 HIC1 HIF1A HIKESHI HJURP HK1 HLTF HMG20B HMGA1 HMGB1 HMGB2 HMGCR HMGCS1 HMGN3 HMGXB3 HNRNPA2B1 HNRNPC HNRNPD HNRNPDL HNRNPF HNRNPK HNRNPM HNRNPUL1 HOMER3 HOOK1 HOXA3 HOXA7 HOXB3 HOXB7 HOXC4 HOXC8 HOXD10 HOXD9 HPGDS HS6ST1 HSD17B10 HSDL2 HSF4 HSPA1A HSPA4 HSPA5 HSPA6 HSPB3 HSPB7 HSPD1 HSPE1 IARS2 ICAM3 ICAM5 ICE2 ICMT IDI1 IDUA IER3 IFI16 IFI44L IFNAR1 IFRD2 IFT27 IFT57 IFT70A IFT74 IGBP1 IGF1R IGF2BP2 IGFBP3 IGFBP7 IGSF6 IK IL12RB2 IL18RAP IL1A IL1B IL22RA1 IL32 IL4R IL7R IMP3 ING2 ING4 INKA2 INPP1 INPP4A INPP5F INPP5J INSM1 INSR INTS14 INTS6 INTS9 IPO13 IPO8 IPO9 IQCB1 IQCE IQCK IQGAP2 IQSEC3 IRAG2 IRF5 IRF6 IRF7 IRX4 ISCU ISLR ISOC2 ITGA1 ITGA10 ITGA9 ITGB1BP1 ITGB3BP ITGB5 ITSN1 IZUMO4 JADE1 JAG1 JAG2 JAK3 JMJD1C JMJD6 JPT1 JTB JUP KANK2 KANK3 KANSL1L KANSL2 KARS1 KAT6A KAT8 KATNA1 KAZN KCNAB1 KCNC1 KCNC4 KCNG1 KCNJ9 KCNK10 KCNK5 KCNMB1 KCNMB2 KCNMB3 KCNN3 KCNS3 KCNV1 KCTD13 KCTD14 KCTD15 KCTD5 KCTD9 KDELR1 KDELR2 KDELR3 KDM3B KDM8 KEAP1 KHDRBS1 KHDRBS2 KHSRP KIAA0319 KIF11 KIF14 KIF15 KIF18B KIF22 KIF2C KIF4A KIFAP3 KIFC1 KL KLC2 KLF3 KLF6 KLF7 KLF8 KLHDC10 KLHL2 KLK1 KLK10 KLK7 KMO KPNA2 KPNB1 KRT10 KRT37 KRT75 KRT76 L3MBTL1 LAGE3 LAIR1 LAMB4 LAMC1 LAMP1 LAMP2 LANCL1 LAP3 LARP1 LARP4B LASP1 LAX1 LBR LCK LCMT1 LCMT2 LDAH LDB2 LDLRAP1 LEPR LEPROT LFNG LGALS1 LGALS8 LHCGR LIF LIG1 LIMA1 LIN7B LMF2 LMNB1 LMNB2 LMO1 LPAR2 LPGAT1 LRFN3 LRP10 LRP4 LRP6 LRPAP1 LRPPRC LRRC1 LRRC15 LRRC17 LRRC41 LRRC59 LRRK1 LRRN2 LSM3 LSM4 LSM5 LSM8 LTBP3 LUC7L LUC7L2 LUZP2 LY6H LYPLA1 MACROD1 MAD2L1 MAD2L1BP MAFG MAGED1 MAGI2 MALT1 MANEA MAOB MAP2 MAP2K7 MAP3K13 MAP3K4 MAP7D1 MAPK13 MAPK8IP2 MAPK9 MAPKAPK2 MAPKBP1 MAPRE1 MAPRE3 MARCKSL1 MAST1 MAST2 MAU2 MAZ MBNL1 MBTD1 MC4R MCM2 MCM3 MCM5 MCMBP MCPH1 MCUR1 MDC1 MDH1 MDH2 MDM2 MDN1 ME1 ME2 MED1 MED20 MED22 MED25 MELK MEPCE MEST METAP1 METTL13 METTL17 METTL9 MFF MGRN1 MIA3 MICALL2 MID1IP1 MIEF1 MILR1 MINDY2 MIS18A MIS18BP1 MKNK1 MKNK2 MKRN2 MLEC MLF1 MLPH MLX MLXIP MMP14 MMP24 MMP28 MMP9 MMUT MNDA MOCS1 MOG MON1B MON2 MOSPD1 MOSPD3 MPHOSPH10 MPHOSPH9 MPI MPP2 MPPED1 MPST MPZL1 MRAS MRM1 MRPL12 MRPL16 MRPL19 MRPL20 MRPL23 MRPL35 MRPL42 MRPL46 MRPL57 MRPS16 MRPS33 MRPS7 MRTFB MSH3 MSL1 MSR1 MSRB1 MSRB2 MT2A MT3 MTCH1 MTCL1 MTERF3 MTFR1 MTHFD2 MTMR1 MTMR4 MTNAP1 MTO1 MTPAP MTR MUTYH MYC MYCBP MYCBP2 MYH7B MYL5 MYL9 MYO1D MYO6 MZT2A N4BP1 NAA15 NAA40 NAA50 NAALAD2 NAB1 NABP1 NAIP NAMPT NAP1L4 NARS1 NAV3 NBEAL2 NBL1 NCAM2 NCAN NCAPG NCAPG2 NCBP1 NCDN NCF4 NCOA2 NCOR2 NDC80 NDN NDOR1 NDRG3 NDST1 NDUFA3 NDUFAB1 NDUFAF1 NDUFB11 NDUFB3 NDUFB8 NDUFC1 NDUFS1 NDUFS8 NEB NEBL NECAP2 NEIL3 NEK11 NELFB NELFCD NENF NET1 NEU1 NEU3 NEURL1 NEUROD2 NFIL3 NFU1 NFYC NHLH1 NHLH2 NHP2 NIN NIPA2 NIPSNAP1 NIPSNAP3B NISCH NIT2 NKAIN1 NLGN1 NLGN3 NME3 NNMT NNT NOAZFP NOC2L NOCT NOL11 NOLC1 NONO NOP16 NOP56 NOTCH1 NOTCH4 NOX4 NPM1 NPTX2 NPY NR2C2 NR2F1 NR2F2 NR2F6 NR4A1 NR4A3 NR6A1 NRDC NRDE2 NRG1 NRGN NRIP1 NSG1 NSL1 NT5DC2 NTAN1 NTAQ1 NUDT1 NUDT11 NUDT18 NUDT9 NUP107 NUP160 NUP188 NUP205 NUP54 NUP62 NUP85 NUP88 NUSAP1 NVL NXN NXPH3 OAZ1 OBI1 ODF2 OGFOD1 OGG1 OIP5 OLFML2A OLR1 OPA1 OPLAH OR10H3 OR12D3 ORC1 ORC2 ORC5 OS9 OSBPL10 OSBPL3 OSBPL9 OVOL1 OXA1L OXSR1 P2RY1 P3H4 PA2G4 PACRG PAFAH1B1 PAFAH1B3 PAFAH2 PAICS PAK1IP1 PAK4 PALMD PAM16 PAPOLG PAPSS2 PAQR3 PAQR6 PARD6A PARM1 PARP1 PARP11 PARP2 PARP3 PARP4 PATZ1 PAX3 PAX6 PBK PBLD PCBD1 PCCA PCCB PCDH7 PCDHB11 PCDHB12 PCDHB3 PCDHB6 PCDHGA3 PCDHGC3 PCF11 PCLAF PCLO PCMT1 PCMTD2 PCNA PCTP PCYOX1L PDAP1 PDCD5 PDCD6IP PDE1B PDE3A PDE4B PDE5A PDE6B PDE7B PDGFRA PDGFRB PDIA4 PDIA6 PDLIM3 PDLIM4 PDPR PDS5A PDS5B PDYN PDZD7 PDZD8 PEBP1 PELI1 PER1 PES1 PEX5L PFAS PFKFB1 PFKP PFN1 PGAM1 PGAP3 PGM1 PGRMC1 PHB2 PHC1 PHC2 PHF10 PHF11 PHF2 PHF3 PHGDH PHKB PHTF2 PHYHIP PI4KB PIAS4 PIDD1 PIEZO2 PIGL PIGP PIGT PIK3CD PIK3R1 PIK3R4 PIK3R5 PIN1 PIP5K1B PIP5K1C PITPNA PITPNB PITPNM1 PITRM1 PKD1 PKIG PKM PKN1 PLA2G4A PLA2R1 PLCB1 PLCG1 PLCH1 PLCXD1 PLEK2 PLEKHA6 PLEKHB1 PLEKHB2 PLK1 PLOD1 PLOD3 PLPBP PLPPR1 PLS1 PLXNB3 PMAIP1 PMEPA1 PMPCA PMPCB PNMA2 PNMA8A PNO1 PNP PNRC1 PODXL PODXL2 POGZ POLA1 POLA2 POLD2 POLE POLE2 POLQ POLR1D POLR2D POLR2F POLR2G POLR2L POLR3C POM121 PON3 POP1 POP4 POP5 POPDC2 POU2F1 POU3F3 PPARGC1A PPIA PPIE PPM1G PPP1R12A PPP1R13L PPP1R16B PPP1R3A PPP1R8 PPP2R2A PPP2R3B PPP2R3C PPP2R5B PPP6C PPP6R2 PPRC1 PRAF2 PRC1 PRCP PRDX1 PRDX4 PRDX6 PRELID3B PREPL PRG4 PRIM1 PRKAA1 PRKACA PRKAG1 PRKCZ PRKD3 PRKDC PRKN PRLR PRMT2IP PRMT5 PRPF19 PRPF31 PRPS1 PRPS2 PRR14 PRR15L PRRC2B PRRG2 PRRX2 PRSS16 PRUNE2 PSAT1 PSIP1 PSMA3 PSMA6 PSMB1 PSMB5 PSMB7 PSMB8 PSMC2 PSMC3IP PSMC6 PSMD13 PSMD4 PSMD6 PSMD8 PSMD9 PSME2 PSME3IP1 PSMF1 PSMG1 PTAFR PTDSS1 PTGDR PTGIS PTGS1 PTH1R PTK2B PTMA PTOV1 PTP4A1 PTP4A2 PTP4A3 PTPA PTPN12 PTPN18 PTPN2 PTPN4 PTPRA PTPRC PTPRE PTPRG PTPRK PTPRN PTPRR PTPRZ1 PTRH2 PTTG1 PTX3 PUF60 PUS1 PXDN PXMP2 PXN PYCARD QDPR QSER1 R3HCC1L R3HDM2 RAB11A RAB15 RAB1B RAB20 RAB28 RAB3D RAB5A RAB5B RAB8B RABGGTA RABIF RAC1 RACGAP1 RACK1 RAD21 RAD23B RAD50 RAD51 RAD51D RAD54B RAE1 RAF1 RAI2 RALY RAMP1 RAMP2 RAN RANBP1 RANBP10 RANBP2 RANBP3 RAP1A RAP1GAP2 RAP1GDS1 RARG RARS1 RASA2 RASGRP2 RASGRP3 RASIP1 RASL10A RASSF1 RBBP4 RBFA RBKS RBM14 RBM26 RBM28 RBM8A RBMX RBMX2 RBPMS RCAN3 RCBTB1 RDH11 REEP5 REM1 RETREG1 RFC1 RFC2 RFK RFTN1 RFWD3 RFX3 RGCC RGL2 RGS16 RGS20 RGS3 RHBDF2 RHBDL1 RHOA RHOD RHOF RHOH RIF1 RIMS3 RING1 RIPK1 RITA1 RMI1 RMND5A RNASE6 RNASEH1 RNASEH2A RNF10 RNF114 RNF121 RNF128 RNF141 RNF19A RNF19B RNF216 RNF220 RNF5 RNF6 RNFT1 RNFT2 RNH1 RNMT RNPS1 ROBO3 RPA1 RPA3 RPA4 RPAP1 RPGRIP1L RPH3AL RPIA RPL15 RPL18 RPL19 RPL22 RPL23A RPL26 RPL27 RPL27A RPL28 RPL30 RPL31 RPL32 RPL35 RPL36 RPL36AL RPL37 RPL37A RPL4 RPL41 RPL5 RPL6 RPL7A RPLP1 RPLP2 RPN1 RPP30 RPS13 RPS14 RPS19 RPS20 RPS23 RPS24 RPS27 RPS27L RPS3A RPS4Y1 RPS6KA1 RPS6KA3 RPS6KA6 RPS6KB2 RPS7 RPS9 RPSA RPUSD2 RRM2 RRP1B RRS1 RSU1 RTCB RTF2 RTL8C RTN2 RUBCN RUNDC3A RUSC2 RUVBL1 RWDD1 RWDD2B RXRG RXYLT1 RYR2 S100A4 S100A6 S100PBP S1PR4 S1PR5 SAC3D1 SACK1E SACM1L SAE1 SAMSN1 SAP18 SAP30 SAR1A SART3 SASH1 SASH3 SBF1 SCAND1 SCARB1 SCCPDH SCGB1D2 SCLY SCML1 SCN1A SCN1B SCN3A SCN4A SCN8A SCNN1A SDC1 SDHA SDHB SDR39U1 SEC11A SEC14L5 SEC23A SEC23IP SEC24A SEC24C SEC61A1 SEC61B SEC62 SECISBP2L SEH1L SELE SELENBP1 SELENOT SEMA3B SEMA6B SEMA6D SEPHS1 SEPHS2 SERBP1 SERF2 SERGEF SERPINB13 SERPINB6 SERPINE2 SET SETDB1 SF3A1 SF3B3 SF3B4 SF3B5 SFPQ SFRP5 SFXN1 SGCA SGCD SGSM2 SH2D1A SH3GL1 SHANK2 SHB SHCBP1 SHMT1 SHMT2 SHQ1 SIDT2 SIGLEC7 SIGLEC9 SIRPA SIRT4 SIRT6 SIT1 SKA1 SKIC8 SKP1 SKP2 SLAMF7 SLBP SLC11A2 SLC12A5 SLC12A6 SLC12A7 SLC14A2 SLC16A2 SLC16A7 SLC1A4 SLC1A5 SLC20A1 SLC22A5 SLC25A3 SLC25A36 SLC25A4 SLC25A46 SLC25A5 SLC25A6 SLC27A5 SLC29A1 SLC2A11 SLC2A3 SLC2A5 SLC31A1 SLC35B1 SLC35E3 SLC35F2 SLC38A12 SLC38A7 SLC41A3 SLC49A3 SLC4A3 SLC52A1 SLC66A2 SLC6A2 SLC6A9 SLC7A6 SLC7A8 SLC8A1 SLC8B1 SLFN12 SLIRP SLIT1 SLK SMAGP SMARCC2 SMARCD2 SMC4 SMC6 SMG7 SMG8 SMNDC1 SMPDL3B SMS SMUG1 SMURF2 SNAI2 SNAP29 SNAPC1 SNAPC3 SNF8 SNRNP40 SNRPD3 SNRPF SNRPN SNTB1 SNUPN SNW1 SNX17 SNX3 SNX6 SNX7 SOD2 SOWAHC SP110 SP140L SP3 SPAG5 SPAST SPATS2 SPATS2L SPCS3 SPDL1 SPG21 SPINK5 SPON2 SPR SPRYD7 SPSB1 SPTBN5 SPTLC2 SRBD1 SREBF1 SRGAP2 SRGAP3 SRP54 SRPRB SRPX SRSF11 SRSF3 SRSF7 SSB SSPN SSRP1 SSX7 ST13 STAMBP STARD5 STARD8 STK17A STK39 STMN1 STOM STOML2 STON1 STUB1 STX3 STX4 STX8 STXBP1 STYK1 SUB1 SUCO SULT1A2 SUN1 SUN2 SUOX SUPT16H SUPT20H SUPT7L SUSD5 SV2A SVEP1 SYN1 SYNCRIP SYNJ1 SYNRG SYPL1 SYT13 SYT17 SYT5 TAC1 TAC3 TACC3 TAF10 TAF1A TAF1B TAF4 TARBP1 TARBP2 TARS1 TATDN2 TBC1D16 TBC1D30 TBC1D4 TBC1D5 TBCD TBL1X TBL2 TBP TBPL1 TBX6 TCERG1 TCF20 TCF21 TDG TDP1 TDRKH TECR TEFM TENT4A TESK1 TET3 TEX30 TFAP2A TFDP1 TFPI2 TFR2 TGFBI TGFBRAP1 TGIF1 TGM1 TGOLN2 THAP11 THBS3 THEMIS2 THOC7 TIE1 TIMM13 TIMM17A TIMM23 TIMM44 TIMM8B TIMM9 TINF2 TIPIN TJP3 TLCD3A TLE1 TLK1 TLK2 TLR2 TLR5 TM4SF5 TM9SF2 TMBIM6 TMCO1 TMED10 TMED2 TMED3 TMED9 TMEM100 TMEM106B TMEM106C TMEM109 TMEM11 TMEM123 TMEM127 TMEM151B TMEM160 TMEM204 TMEM208 TMEM222 TMEM242 TMEM8B TMEM97 TMEM9B TMPO TMSB10 TMX1 TNFRSF10B TNFRSF10C TNFRSF21 TNFSF15 TNIP1 TNIP2 TNKS TNKS2 TNNI3 TNRC6B TNS1 TOB1 TOB2 TOMM34 TOMM70 TOP2A TOP3B TOPBP1 TOR3A TP53 TP53AIP1 TP53I11 TP63 TPBG TPD52L2 TPI1 TPM1 TPM4 TPP1 TPR TPST2 TPX2 TRA2B TRAF6 TRAK2 TRAM1 TRAPPC10 TRAPPC3 TRAPPC4 TRAPPC6A TREM2 TRIM13 TRIM2 TRIM29 TRIM31 TRIM32 TRIM36 TRIM44 TRIM46 TRIM62 TRIM8 TRIP13 TRMT61A TRNAU1AP TRO TROAP TRPC6 TRPM1 TRPM3 TSC2 TSC22D2 TSLIG3A TSNAX TSPAN14 TSPAN31 TSPAN4 TSPAN6 TSPYL5 TSR1 TSR3 TTBK2 TTC3 TTC9 TTI2 TTLL1 TUBA1A TUBA8 TUBB TUBB2A TUBG1 TUBG2 TUFM TUG1 TULP3 TWF2 TXLNA TXNDC9 TXNL4A TXNRD1 TXNRD2 TYK2 TYMS TYROBP UAP1 UAP1L1 UBA2 UBB UBE2A UBE2C UBE2D4 UBE2E1 UBE2I UBE2M UBE2S UBE2W UBE2Z UBE3C UBL4A UBL5 UBP1 UBR2 UBXN4 UBXN7 UCHL3 UCHL5 UCP3 UEVLD UFM1 UFSP2 UGDH ULK1 UNC119B UNC13A UNC5B UNG UPF1 UPF3B UPK1A UQCC1 UQCR10 UQCRC1 UQCRC2 UQCRFS1 UQCRH UQCRQ URB2 URI1 UROD UROS USF2 USH1C USP16 USP2 USP22 USP24 USP3 USP34 USP4 USP46 USP7 USP9X USPL1 UTP20 UTP25 UXT VAMP4 VAT1 VAV2 VCL VCP VDAC1 VDAC2 VGLL4 VHL VNN2 VPS11 VPS16 VPS26A VPS35 VPS41 VPS52 VPS53 VPS8 VRK1 WAC WASHC3 WASHC4 WDR1 WDR12 WDR18 WDR3 WDR47 WDR62 WDR74 WDR82 WDTC1 WEE1 WFDC1 WHR1 WIPF1 WIPF2 WIZ WNT6 WRAP53 WRAP73 WSB1 WSCD1 XBP1 XCL1 XK XPA XPNPEP1 XPNPEP2 XPO4 XPO6 XPOT XRCC5 YARS1 YBX1 YBX3 YES1 YME1L1 YRDC YTHDF2 YWHAB ZBED5 ZBED8 ZBP1 ZBTB17 ZBTB22 ZBTB40 ZBTB6 ZC3H11A ZC3H4 ZCWPW1 ZDHHC4 ZDHHC7 ZEB1 ZFC3H1 ZFHX3 ZFHX4 ZFP2 ZFP36 ZKSCAN4 ZKSCAN7 ZKSCAN8 ZMPSTE24 ZNF10 ZNF132 ZNF154 ZNF174 ZNF175 ZNF185 ZNF195 ZNF197 ZNF212 ZNF215 ZNF22 ZNF222 ZNF224 ZNF234 ZNF235 ZNF329 ZNF335 ZNF354A ZNF385D ZNF446 ZNF451 ZNF473 ZNF500 ZNF506 ZNF529 ZNF550 ZNF589 ZNF606 ZNF623 ZNF654 ZNF671 ZNF768 ZNF783 ZNF787 ZNF821 ZRSR2 ZSCAN32 ZSCAN9 ZSWIM1 ZSWIM8 ZWILCH ZWINT ZXDC ZYX ZZEF1
